Paper: PMC9106561
Source: Rummagene, which extracts columns of genes from supplementary tables. Genes are given as human symbols even where the study used another organism, and not in the table's order.

Column: ECE3-12-e8892-s001.docx-0-Unnamed_0; ECE3-12-e8892-s001.docx-1-Unnamed_0; ECE3-12-e8892-s001.docx-2-Unnamed_0; ECE3-12-e8892-s001.docx-3-Unnamed_0; ECE3-12-e8892-s001.docx-4-Unnamed_0; and 3 more
Caption: variables were correlated (r > .7), we retained the most biologically relevant variables (Appendix **S1**)  Supplementary Material  Click here for additional data file
Genes (5): ASAH1, CP, HBEGF, MCAT, TMEM102
